Gene lists read by software from the paper's tables and supplementary files (Rummagene). Names were converted to human gene symbols, whatever the organism studied; row order is not kept.

Genes (12): CCL2, CCL5, CXCL10, IL10, IL13, IL15, IL2, IL3, IL4, IL5, IL6, IL7
Column: cei0148-0254.nxml--Cytokine_chemokine
Caption: and PCR negativity; P = 0·007, while all other cytokines/chemokines were not changed statistically (**Table 1**)  Comparison of bronchoalveolar lavage (BAL) cytokine/chemokines between HIV-infected patients with cavitary tuberculosis (TB), non-cavitary TB and without tuberculosisIL-1αIL-1βIL-2IL-3IL-4IL-5IL-6IL-7IL-8IL-10IL-12p40IL-12p70IL-13IL-15IFN-γTGF-β1TNF-αEotaxinGM-CSFIP-10MCP-1MIP-1αRANTES

Paper: PMC1868885
